Paper: PMC4681367
Source: Rummagene, which extracts columns of genes from supplementary tables. Genes are given as human symbols even where the study used another organism, and not in the table's order.

Column: pone.0145061.s001.xlsx-Sheet1-Unnamed_0
Caption: (Applied Biosystems). Primer BLAST was used to generate primers pairs for gene expression analysis (**S1 Table**)  Primers used in qPCR quantification of alcohol-responsive genes.(XLSX)  Click here for additional data file
Genes (10): ALDH1A3, BRAF, CCN5, CYP26A1, DHRS2, DHRS3, PPARG, SKP2, STIL, TGFBI
